Paper: PMC11133714
Source: Rummagene, which extracts columns of genes from supplementary tables. Genes are given as human symbols even where the study used another organism, and not in the table's order.

Column: DataSheet_2.xlsx-PSY_S5-Gene; DataSheet_2.xlsx-PSY_antidepr_S6-Gene
Genes (43): ADAM15, ADGRB3, AKT1S1, ASGR1, BST2, CCL27, CD302, CD33, CD63, CDH15, CDH17, CRADD, CRIP2, DEFB4A, DPEP1, DSG3, EIF4B, FGFR2, FKBP5, FUT8, GGT5, GPNMB, HMOX2, IFI30, IL15, IL32, KLB, LEPR, LTBP3, MAD1L1, NEFL, NPM1, PLA2G10, PMVK, PPP3R1, PSME1, PTPN1, PTS, RBKS, SFRP1, SMOC1, TBCB, WWP2

Column: DataSheet_2.xlsx-GSE53987_S7-Gene; DataSheet_2.xlsx-GSE98793_S9-Gene
Genes (7): ASGR1, CD63, CRADD, HMOX2, PMVK, PPP3R1, RBKS

Column: DataSheet_2.xlsx-GSE64930_S8-Gene; DataSheet_2.xlsx-GSE46743_S10-Gene
Genes (6): ASGR1, CD63, CRADD, PMVK, PPP3R1, RBKS
